Paper: PMC11946440
Gene lists read by software from the paper's tables and supplementary files (Rummagene). Names were converted to human gene symbols, whatever the organism studied; row order is not kept.

Column: pharmaceutics-17-00350.nxml-Table_2-Formula
Genes (6): F3, F5, F2, ATP5PF, F7, F8
